Paper: PMC13791139
Source: Rummagene, which extracts columns of genes from supplementary tables. Genes are given as human symbols even where the study used another organism, and not in the table's order.

Column: DataSheet2.xlsx-9b_vs_DMSO_pval_0_05-ensembl_gene_id_version
Genes (850): ABCA8, ABCC2, ABHD17A, ACP6, ACSL3, ACSL5, ACSS2, ACVR1B, ADAM12, ADAMTSL4, ADGRF3, ADM, AFAP1L1, AGA, AGBL2, AGO2, AHSA1, AIG1, AK1, AKT1S1, ALDH2, ALDH7A1, ALG14, ALPK3, AMD1, ANAPC4, ANKRD13A, ANKRD20A1, ANKRD36B, ANTXR1, ANXA6, AP1S3, AP4E1, APBA1, APEH, APLN, APOE, ARB2A, ARFIP2, ARGLU1, ARHGAP28, ARHGAP29, ARHGAP33, ARHGAP42, ARID3A, ARL17A, ARMCX4, ASAH1, ASAH2, ASB5, ASH1L, ASH2L, ASL, ASNS, ATAD3A, ATG4B, ATG9A, ATL3, ATP10D, ATP1B1, ATP2A2, ATP5F1E, ATP5MG, ATP6AP2, ATP6V0A2, ATP8B3, ATXN2L, AZIN2, B3GNT4, B4GALNT4, BACH1, BACH2, BAIAP3, BANF1, BANP, BAZ2A, BCAM, BCKDK, BCL2L2, BCL7C, BEST3, BIRC2, BLVRB, BMI1, BMP1, BOD1L1, BOP1, BORCS5, BPTF, BRD10, BRME1, C12orf56, C1R, C1RL, C3orf18, C4B, C6orf89, C8orf82, CACNA2D2, CACNG4, CAD, CADM1, CALD1, CALR, CAMK1D, CAP2, CAPN3, CARF, CASKIN2, CASZ1, CBX5, CCDC126, CCDC61, CCDC80, CCL5, CCN1, CCN5, CCNB3, CCNL1, CCPG1, CCT4, CCT7, CD44, CD59, CDC34, CDCA7L, CDH3, CDK2AP1, CDPF1, CENPK, CEP83, CEP89, CES3, CFAP20, CGNL1, CHAC1, CHCHD1, CHD3, CHD7, CHTF8, CHURC1, CIB1, CIRBP, CISD1, CKAP4, CLCN7, CLDN1, CLEC18B, CLGN, CLIC4, CLIP2, CLK4, CLPB, CLU, CNBP, CNOT6, CNPY2, CNTN1, COA7, COG3, COL11A2, COL12A1, COL14A1, COL27A1, COL4A1, COL4A5, COL5A2, COPS6, CPE, CPQ, CPT1A, CRABP2, CRACR2B, CRAT, CREBBP, CREG1, CRELD2, CRIM1, CRPPA, CSAD, CSRNP2, CSRNP3, CTSO, CUBN, CXCL8, CYB561A3, CYBC1, CYFIP1, CYP4F11, CYTH2, CYTH3, DAAM1, DAB2, DARS1, DBN1, DBNDD2, DBNL, DCUN1D4, DCXR, DDAH2, DDIT3, DDIT4, DDOST, DDT, DDX39B, DDX51, DHCR7, DHRS7, DHX37, DKK1, DMKN, DNAJB11, DNAJB14, DNAJC10, DNAJC15, DNAJC3, DNASE1L1, DOCK10, DOCK5, DOCK9, DPM3, DPP7, DTNA, DYNC1I1, DYNC2H1, DYRK3, EBNA1BP2, ECM1, EDEM1, EFEMP1, EHD2, EHMT1, EIF2AK2, EIF2AK3, EIF4A2, EIF5A2, ELAPOR2, ELMOD1, ELOVL7, EMG1, EML6, ENC1, ENGASE, ENO1, ENTR1, EPAS1, EPG5, ERAP2, ERBIN, EREG, ERF, ERFE, ERO1B, ERP44, ESRP1, EVI2B, EXOSC5, EXT2, F11R, F2RL2, FAAH2, FAM107B, FAM120AOS, FAM131A, FAM133B, FAM13B, FAM169A, FAM184A, FAM227A, FANCE, FASN, FBLN1, FBXO42, FBXW7, FIBCD1, FKBP4, FLNB, FLOT1, FN1, FNBP4, FOXP2, FRAS1, GABARAPL1, GAL, GALNT7, GARS1, GDAP1, GGA2, GKN1, GLDC, GMDS, GNAL, GNPDA2, GOLGA8A, GOLGB1, GOSR1, GPC1, GPCPD1, GPNMB, GPX1, GPX3, GPX4, GRAMD1B, GRB2, GREB1, GRN, GSN, GSTO2, GTPBP1, GTPBP6, GUK1, HAUS1, HAUS7, HECW2, HEG1, HELZ, HERC1, HERPUD1, HFM1, HID1, HLA-A, HLA-B, HLA-C, HLA-DMA, HLA-DQB1, HLA-DRB1, HLA-E, HMGA1, HMGCS1, HMOX2, HOOK1, HOXB2, HOXB6, HOXB9, HP1BP3, HSBP1, HSP90AA1, HSP90B1, HSPA5, HSPE1, HSPH1, HYOU1, IBA57, ID2, IDH1, IER5, IFIT2, IFITM10, IFNAR2, IGDCC4, IGFBP2, IGFBP3, IGSF10, IL18, IL4R, ILDR2, IMPA2, IMPACT, INPP5J, INPP5K, IPO4, IPPK, IRAK4, ISG20L2, ITM2B, ITM2C, JAG2, JAK1, JMJD1C, JPT1, KCNAB3, KDM5D, KIAA0586, KIAA1614, KIF26B, KIFC3, KITLG, KLF10, KLF16, KLHL12, KMT2E, KNOP1, KRT7, KYAT1, LAMA1, LAMA2, LAMB1, LAMB3, LAMC2, LCORL, LGALS1, LIG3, LIMA1, LIMCH1, LIME1, LIPA, LIPH, LMNB1, LMNB2, LMO3, LOC102723553, LOX, LRFN4, LRIG2, LRRC28, LRRIQ1, LSM3, LSM7, LTBP1, LTBP3, LYPLA1, MACF1, MAGED2, MALL, MANF, MAP1B, MAP2K6, MAP3K14, MAST2, MAT2A, MAZ, MCM4, MCRIP1, MED12, MED27, MED30, MEIS3, MESD, METRN, MFGE8, MGST1, MKNK2, MLEC, MLF2, MLLT6, MLST8, MORC2, MPDZ, MRFAP1L2, MRPL9, MRPS18C, MRPS34, MRTFB, MSI2, MT1E, MT1X, MT2A, MTHFD2L, MTREX, MTSS2, MXRA7, MYBL2, MYH3, MZT2A, NAMPT, NAP1L4, NARS2, NASP, NBR1, NCBP2AS2, NCOA4, NCOA7, NDFIP2, NEIL2, NELL2, NEO1, NFS1, NFU1, NFXL1, NHLRC3, NIBAN1, NIPSNAP2, NLGN1, NME1-NME2, NME4, NMNAT2, NNMT, NOG, NPC2, NPIPB5, NT5C2, NT5C3B, NTMT1, NTN4, NUCB1, NUCB2, NUDCD2, NUSAP1, NXN, OAS3, OASL, OAZ1, OBI1, OCIAD2, ODAD2, ODAD3, OGDH, OGFOD2, OGT, OS9, OSTC, P2RY11, P2RY2, P4HA1, P4HB, PAAF1, PAFAH1B3, PARVA, PARVB, PC, PCBD1, PCK2, PCNX2, PCYT2, PDAP1, PDCD5, PDGFB, PDGFRL, PDIA3, PDIA4, PDIA6, PDK1, PDPK1, PERP, PEX26, PFDN1, PFDN4, PGBD1, PHACTR2, PHB1, PHC3, PHF20L1, PHF5A, PHIP, PHLDA1, PHPT1, PIGO, PIP4K2B, PIP4K2C, PIP5KL1, PKD2, PLAU, PLCB1, PLEKHA7, PLEKHB1, PLEKHG4B, PLK4, PLOD2, PLS3, POLQ, POLR2E, POLR3D, POMT1, PPAN-P2RY11, PPARA, PPEF1, PPIB, PPIP5K1, PPP1R12B, PPP1R16A, PPP1R21, PPP1R3E, PPT1, PRCP, PRELID1, PRKAG2, PRKCH, PRKRIP1, PRMT5, PRUNE2, PSAP, PSAT1, PSD3, PTCD1, PTCH1, PTGES, PTGES3L-AARSD1, PTMA, PTPN14, PWP2, QTRT1, RAB17, RAB38, RAB3B, RAB3GAP2, RAB4A, RAB6B, RAC3, RAD54L2, RALGPS1, RAP2B, RASA4, RASSF2, RBM11, RBM3, RCC1, RCN1, RDH14, RELCH, RFC2, RHBDD1, RHBDF2, RHOT1, RHOU, RICTOR, RIMS2, RNF145, RNF157, RNF19A, RNH1, ROBO1, ROR1, RPAP1, RPF1, RPL24, RPL32, RPL35, RPL37, RPL9, RPLP2, RPN1, RPS10-NUDT3, RPS18, RPS2, RPS21, RPS6KL1, RRM2, RRP7A, RSPRY1, RTN4RL2, RUMY3, RUNX3, RUVBL2, S100A16, SCD, SCN8A, SDC4, SEC14L1, SEC16A, SEC61B, SEL1L, SEL1L3, SEMA4F, SEMA6A, SENP3, SEPTIN9, SERBP1, SERF1B, SERINC2, SERPINB7, SERPINB8, SERPINE2, SERPING1, SERPINI1, SERTAD1, SEZ6L2, SFN, SFXN1, SFXN4, SGK3, SGO1, SH2D5, SH3BP2, SHLD2, SKA2, SKIDA1, SKIL, SLAMF7, SLC16A10, SLC1A4, SLC22A5, SLC25A10, SLC25A11, SLC25A29, SLC25A3, SLC25A37, SLC29A1, SLC30A1, SLC35B1, SLC35F5, SLC38A2, SLC39A14, SLC41A1, SLC43A2, SLC44A1, SLC4A7, SNAP29, SNRPD1, SNRPG, SNX8, SON, SORL1, SPATS2, SPICE1, SPOCD1, SPPL3, SPRED1, SREBF2, SREK1, SRP68, SRPX, SRSF2, SRXN1, SSR3, ST13, ST20-MTHFS, ST3GAL5, ST8SIA5, STIP1, STK40, STX16, STX1A, SUMO3, SYNJ1, TAF10, TANC2, TAPT1, TASOR2, TBC1D25, TCEAL9, TCF12, TCF7L2, TCHP, TECPR1, TEDC1, TENT5A, TERT, TESMIN, TGFBI, TGFBR1, THAP3, TIFA, TIMM50, TIMP1, TIPARP, TJP2, TKT, TKTL1, TLR3, TMBIM6, TMED7, TMEM138, TMEM18, TMEM184A, TMEM39A, TMEM45A, TNC, TNFRSF6B, TNFRSF9, TNNC1, TNNT1, TNRC6C, TNXB, TOB2, TP53I11, TPD52L1, TPM1, TRAF7, TRANK1, TRIO, TRIP12, TRIP13, TSC22D1, TSPAN12, TSPAN7, TTF2, TTLL11, TTLL12, TUBA1C, TUBA8, TUBGCP4, TUT7, TVP23C, TVP23C-CDRT4, TXN2, TXNDC17, TXNRD1, TXNRD2, UACA, UBA2, UBAC1, UBASH3B, UBE2B, UBE2C, UBE2E3, UCHL1, UGT8, UNK, UVRAG, UVSSA, VEPH1, VMA12, VPS13A, VPS72, WARS1, WAS, WASHC2A, WBP11, WDR4, WDR59, WIF1, WNK2, WNK3, WSB1, WSB2, WWC3, XBP1, XRCC3, YBX1, YWHAE, ZBTB34, ZBTB37, ZC3H11A, ZDHHC17, ZFAND5, ZMYND12, ZNF146, ZNF200, ZNF207, ZNF224, ZNF227, ZNF236, ZNF268, ZNF275, ZNF276, ZNF287, ZNF3, ZNF317, ZNF345, ZNF391, ZNF432, ZNF518A, ZNF544, ZNF548, ZNF570, ZNF587B, ZNF595, ZNF616, ZNF618, ZNF620, ZNF639, ZNF653, ZNF7, ZNF704, ZNF721, ZNF749, ZNF790, ZNF827, ZNF84, ZSCAN5A

Column: DataSheet2.xlsx-9b_vs_DMSO_pval_0_05-ensembl_gene_id
Genes (856): ABCA8, ABCC2, ABHD17A, ACP6, ACSL3, ACSL5, ACSS2, ACVR1B, ADAM12, ADAMTSL4, ADGRF3, ADM, AFAP1L1, AGA, AGBL2, AGO2, AHSA1, AIG1, AK1, AKT1S1, ALDH2, ALDH7A1, ALG14, ALPK3, AMD1, ANAPC4, ANKRD13A, ANKRD20A1, ANKRD36B, ANTXR1, ANXA6, AP1S3, AP4E1, APBA1, APEH, APLN, APOE, ARB2A, ARFIP2, ARGLU1, ARHGAP28, ARHGAP29, ARHGAP33, ARHGAP42, ARID3A, ARL17A, ARMCX4, ASAH1, ASAH2, ASB5, ASH1L, ASH2L, ASL, ASNS, ATAD3A, ATG4B, ATG9A, ATL3, ATP10D, ATP1B1, ATP2A2, ATP5F1E, ATP5MG, ATP6AP2, ATP6V0A2, ATP8B3, ATXN2L, AZIN2, B3GNT4, B4GALNT4, BACH1, BACH2, BAIAP3, BANF1, BANP, BAZ2A, BCAM, BCKDK, BCL2L2, BCL7C, BEST3, BIRC2, BLVRB, BMI1, BMP1, BOD1L1, BOP1, BORCS5, BPTF, BRD10, BRME1, C12orf56, C1R, C1RL, C3orf18, C4B, C6orf89, C8orf82, CACNA2D2, CACNG4, CAD, CADM1, CALD1, CALR, CAMK1D, CAP2, CAPN3, CARF, CASKIN2, CASZ1, CBX5, CCDC126, CCDC61, CCDC80, CCL5, CCN1, CCN5, CCNB3, CCNL1, CCPG1, CCT4, CCT7, CD44, CD59, CDC34, CDCA7L, CDH3, CDK2AP1, CDPF1, CENPK, CEP83, CEP89, CES3, CFAP20, CGNL1, CHAC1, CHCHD1, CHD3, CHD7, CHTF8, CHURC1, CIB1, CIRBP, CISD1, CKAP4, CLCN7, CLDN1, CLEC18B, CLGN, CLIC4, CLIP2, CLK4, CLPB, CLU, CNBP, CNOT6, CNPY2, CNTN1, COA7, COG3, COL11A2, COL12A1, COL14A1, COL27A1, COL4A1, COL4A5, COL5A2, COPS6, CPE, CPQ, CPT1A, CRABP2, CRACR2B, CRAT, CREBBP, CREG1, CRELD2, CRIM1, CRPPA, CSAD, CSRNP2, CSRNP3, CTSO, CUBN, CXCL8, CYB561A3, CYBC1, CYFIP1, CYP4F11, CYTH2, CYTH3, DAAM1, DAB2, DARS1, DBN1, DBNDD2, DBNL, DCUN1D4, DCXR, DDAH2, DDIT3, DDIT4, DDOST, DDT, DDX39B, DDX51, DHCR7, DHRS7, DHX37, DKK1, DMKN, DNAJB11, DNAJB14, DNAJC10, DNAJC15, DNAJC3, DNASE1L1, DOCK10, DOCK5, DOCK9, DPM3, DPP7, DTNA, DYNC1I1, DYNC2H1, DYRK3, EBNA1BP2, ECM1, EDEM1, EFEMP1, EHD2, EHMT1, EIF2AK2, EIF2AK3, EIF4A2, EIF5A2, ELAPOR2, ELMOD1, ELOVL7, EMG1, EML6, ENC1, ENGASE, ENO1, ENTR1, EPAS1, EPG5, ERAP2, ERBIN, EREG, ERF, ERFE, ERO1B, ERP44, ESRP1, EVI2B, EXOSC5, EXT2, F11R, F2RL2, FAAH2, FAM107B, FAM120AOS, FAM131A, FAM133B, FAM13B, FAM169A, FAM184A, FAM227A, FANCE, FASN, FBLN1, FBXO42, FBXW7, FIBCD1, FKBP4, FLNB, FLOT1, FN1, FNBP4, FOXP2, FRAS1, GABARAPL1, GAL, GALNT7, GARS1, GDAP1, GGA2, GKN1, GLDC, GMDS, GNAL, GNPDA2, GOLGA8A, GOLGB1, GOSR1, GPC1, GPCPD1, GPNMB, GPX1, GPX3, GPX4, GRAMD1B, GRB2, GREB1, GRN, GSN, GSTO2, GTPBP1, GTPBP6, GUK1, HAUS1, HAUS7, HECW2, HEG1, HELZ, HERC1, HERC3, HERPUD1, HFM1, HID1, HLA-A, HLA-B, HLA-C, HLA-DMA, HLA-DQB1, HLA-DRB1, HLA-E, HMGA1, HMGCS1, HMOX2, HOOK1, HOXB2, HOXB6, HOXB9, HP1BP3, HSBP1, HSP90AA1, HSP90B1, HSPA5, HSPE1, HSPH1, HYOU1, IBA57, ID2, IDH1, IER5, IFIT2, IFITM10, IFNAR2, IGDCC4, IGFBP2, IGFBP3, IGSF10, IL18, IL4R, ILDR2, IMPA2, IMPACT, INPP5J, INPP5K, IPO4, IPPK, IRAK4, ISG20L2, ITM2B, ITM2C, JAG2, JAK1, JMJD1C, JPT1, KCNAB3, KDM5D, KIAA0586, KIAA1614, KIF26B, KIFC3, KITLG, KLF10, KLF16, KLHL12, KMT2E, KNOP1, KRT7, KYAT1, LAMA1, LAMA2, LAMB1, LAMB3, LAMC2, LCORL, LGALS1, LIG3, LIMA1, LIMCH1, LIME1, LIPA, LIPH, LMNB1, LMNB2, LMO3, LOX, LRFN4, LRIG2, LRRC28, LRRIQ1, LSM3, LSM7, LTBP1, LTBP3, LYPLA1, MACF1, MAGED2, MALL, MANF, MAP1B, MAP2K6, MAP3K14, MAST2, MAT2A, MAZ, MCM4, MCRIP1, MED12, MED27, MED30, MEIS3, MESD, METRN, MFGE8, MGST1, MKNK2, MLEC, MLF2, MLLT6, MLST8, MORC2, MPDZ, MRFAP1L2, MRPL9, MRPS18C, MRPS34, MRTFB, MSI2, MT-ATP8, MT-ND3, MT-ND4, MT-ND6, MT1E, MT1X, MT2A, MTHFD2L, MTREX, MTSS2, MXRA7, MYBL2, MYH3, MZT2A, NAMPT, NAP1L4, NARS2, NASP, NBR1, NCBP2AS2, NCOA4, NCOA7, NDFIP2, NEIL2, NELL2, NEO1, NFS1, NFU1, NFXL1, NHLRC3, NIBAN1, NIPSNAP2, NLGN1, NME1-NME2, NME4, NMNAT2, NNMT, NOG, NPC2, NPIPB5, NT5C2, NT5C3B, NTMT1, NTN4, NUCB1, NUCB2, NUDCD2, NUSAP1, NXN, OAS3, OASL, OAZ1, OBI1, OCIAD2, ODAD2, ODAD3, OGDH, OGFOD2, OGT, OS9, OSTC, P2RY11, P2RY2, P4HA1, P4HB, PAAF1, PAFAH1B3, PARVA, PARVB, PC, PCBD1, PCK2, PCNX2, PCYT2, PDAP1, PDCD5, PDGFB, PDGFRL, PDIA3, PDIA4, PDIA6, PDK1, PDPK1, PERP, PEX26, PFDN1, PFDN4, PGBD1, PHACTR2, PHB1, PHC3, PHF20L1, PHF5A, PHIP, PHLDA1, PHPT1, PIGO, PIP4K2B, PIP4K2C, PIP5KL1, PKD2, PLAU, PLCB1, PLEKHA7, PLEKHB1, PLEKHG4B, PLK4, PLOD2, PLS3, POLQ, POLR2E, POLR2J3, POLR3D, POMT1, PPAN-P2RY11, PPARA, PPEF1, PPIB, PPIP5K1, PPP1R12B, PPP1R16A, PPP1R21, PPP1R3E, PPT1, PRCP, PRELID1, PRKAG2, PRKCH, PRKRIP1, PRMT5, PRUNE2, PSAP, PSAT1, PSD3, PTCD1, PTCH1, PTGES, PTGES3L-AARSD1, PTMA, PTPN14, PWP2, QTRT1, RAB17, RAB38, RAB3B, RAB3GAP2, RAB4A, RAB6B, RAC3, RAD54L2, RALGPS1, RAP2B, RASA4, RASSF2, RBM11, RBM3, RCC1, RCN1, RDH14, RELCH, RFC2, RHBDD1, RHBDF2, RHOT1, RHOU, RICTOR, RIMS2, RNF145, RNF157, RNF19A, RNH1, ROBO1, ROR1, RPAP1, RPF1, RPL24, RPL32, RPL35, RPL37, RPL9, RPLP2, RPN1, RPS10-NUDT3, RPS18, RPS2, RPS21, RPS6KL1, RRM2, RRP7A, RSPRY1, RTN4RL2, RUMY3, RUNX3, RUVBL2, S100A16, SCD, SCN8A, SDC4, SEC14L1, SEC16A, SEC16B, SEC61B, SEL1L, SEL1L3, SEMA4F, SEMA6A, SENP3, SEPTIN9, SERBP1, SERF1B, SERINC2, SERPINB7, SERPINB8, SERPINE2, SERPING1, SERPINI1, SERTAD1, SEZ6L2, SFN, SFXN1, SFXN4, SGK3, SGO1, SH2D5, SH3BP2, SHLD2, SKA2, SKIDA1, SKIL, SLAMF7, SLC16A10, SLC1A4, SLC22A5, SLC25A10, SLC25A11, SLC25A29, SLC25A3, SLC25A37, SLC29A1, SLC30A1, SLC35B1, SLC35F5, SLC38A2, SLC39A14, SLC41A1, SLC43A2, SLC44A1, SLC4A7, SNAP29, SNRPD1, SNRPG, SNX8, SON, SORL1, SPATS2, SPICE1, SPOCD1, SPPL3, SPRED1, SREBF2, SREK1, SRP68, SRPX, SRSF2, SRXN1, SSR3, ST13, ST20-MTHFS, ST3GAL5, ST8SIA5, STIP1, STK40, STX16, STX1A, SUMO3, SYNJ1, TAF10, TANC2, TAPT1, TASOR2, TBC1D25, TCEAL9, TCF12, TCF7L2, TCHP, TECPR1, TEDC1, TENT5A, TERT, TESMIN, TGFBI, TGFBR1, THAP3, TIFA, TIMM50, TIMP1, TIPARP, TJP2, TKT, TKTL1, TLR3, TMBIM6, TMED7, TMEM138, TMEM18, TMEM184A, TMEM39A, TMEM45A, TNC, TNFRSF6B, TNFRSF9, TNNC1, TNNT1, TNRC6C, TNXB, TOB2, TP53I11, TPD52L1, TPM1, TRAF7, TRANK1, TRIO, TRIP12, TRIP13, TSC22D1, TSPAN12, TSPAN7, TTF2, TTLL11, TTLL12, TUBA1C, TUBA8, TUBGCP4, TUT7, TVP23C, TVP23C-CDRT4, TXN2, TXNDC17, TXNRD1, TXNRD2, UACA, UBA2, UBAC1, UBASH3B, UBE2B, UBE2C, UBE2E3, UCHL1, UGT8, UNK, UVRAG, UVSSA, VEPH1, VMA12, VPS13A, VPS72, WARS1, WAS, WASHC2A, WBP11, WDR4, WDR59, WIF1, WNK2, WNK3, WSB1, WSB2, WWC3, XBP1, XRCC3, YBX1, YWHAE, ZBTB34, ZBTB37, ZC3H11A, ZDHHC17, ZFAND5, ZMYND12, ZNF146, ZNF200, ZNF207, ZNF224, ZNF227, ZNF236, ZNF268, ZNF275, ZNF276, ZNF287, ZNF3, ZNF317, ZNF345, ZNF391, ZNF432, ZNF518A, ZNF544, ZNF548, ZNF570, ZNF587B, ZNF595, ZNF616, ZNF618, ZNF620, ZNF639, ZNF653, ZNF7, ZNF704, ZNF721, ZNF749, ZNF790, ZNF827, ZNF84, ZSCAN5A

Column: DataSheet2.xlsx-9b_vs_DMSO_FDR_0_05-ensembl_gene_id_version
Genes (61): AMD1, B3GNT4, CADM1, CALR, CLDN1, COL14A1, CRELD2, DDIT3, DDIT4, DKK1, DMKN, DNAJB11, DNAJC3, EIF2AK3, HAUS7, HERPUD1, HLA-B, HSP90B1, HSPA5, HYOU1, IMPACT, KIAA1614, KRT7, LAMB3, LAMC2, LOX, MALL, MANF, MT1E, MT2A, MTSS2, NELL2, NFXL1, NPC2, NXN, P4HB, PDGFRL, PDIA4, PDIA6, PERP, PIP4K2B, PIP5KL1, PPIB, PRUNE2, RBM11, RPS6KL1, SCD, SDC4, SEL1L3, SERPING1, SORL1, TCEAL9, TECPR1, TKTL1, TNFRSF6B, TRIO, UACA, UBA2, UCHL1, WARS1, ZNF548

Column: DataSheet2.xlsx-9b_vs_DMSO_FDR_0_05-ensembl_gene_id
Genes (62): AMD1, B3GNT4, CADM1, CALR, CLDN1, COL14A1, CRELD2, DDIT3, DDIT4, DKK1, DMKN, DNAJB11, DNAJC3, EIF2AK3, HAUS7, HERPUD1, HLA-B, HSP90B1, HSPA5, HYOU1, IMPACT, KIAA1614, KRT7, LAMB3, LAMC2, LOX, MALL, MANF, MT1E, MT2A, MTSS2, NELL2, NFXL1, NPC2, NXN, P4HB, PDGFRL, PDIA4, PDIA6, PERP, PIP4K2B, PIP5KL1, POLR2J3, PPIB, PRUNE2, RBM11, RPS6KL1, SCD, SDC4, SEL1L3, SERPING1, SORL1, TCEAL9, TECPR1, TKTL1, TNFRSF6B, TRIO, UACA, UBA2, UCHL1, WARS1, ZNF548
